Paper: PMC4627986
Gene lists read by software from the paper's tables and supplementary files (Rummagene). Names were converted to human gene symbols, whatever the organism studied; row order is not kept.

Column: 40064_2015_Article_1392.nxml--Gene
Caption: quantity and quality for DNA microarray analysis, 10 had a complete clinical response (CR), **3**  Genes whose expression pretreatment is associated with clinical response to chemotherapy as measured by calipersSchedule APGM2GSDMBERBB2FAM114A1PNMTBTN2A2TCAPONECUT2
Genes (8): BTN2A2, ERBB2, FAM114A1, GSDMB, ONECUT2, PGM2, PNMT, TCAP

Column: 40064_2015_1392_MOESM1_ESM.docx-1-Schedule_A
Genes (6): AHRR, CRYBB2, GPR107, NINJ2, SERINC2, SIGLEC11
